Paper: PMC9283926
Source: Rummagene, which extracts columns of genes from supplementary tables. Genes are given as human symbols even where the study used another organism, and not in the table's order.

Column: mmc1.docx-1-Gene
Caption: Multimedia component 1
Genes (58): ADAM12, ADAMTS13, ARF6, ASB1, ATIC, BBS10, BCCIP, BICD1, BKGD, CEP295, CHSY1, COL6A3, DENND5B, DPH3, EPHA4, ETFBKMT, FN1, GBGT1, HES6, HRH2, IFT54, ILKAP, KLHDC1, KLHDC2, LRRFIP1, LRRK1, MKI67, NAP1L1, OSBPL8, OXNAD1, PCSK6, PER2, PHLDA1, PLCL2, RALGDS, RAMP1, RESF1, REXO4, RFTN1, RPL36AL, RPL7A, RPS29, SARDH, SELENOS, SLC2A6, SLC36A4, SLC9A4, SMCO4, SNRPA1, STKLD1, SURF1, SURF2, SURF4, SURF6, TAF1D, TARS3, UBE2F, UROS
